Gene lists read by software from the paper's tables and supplementary files (Rummagene). Names were converted to human gene symbols, whatever the organism studied; row order is not kept.

Genes (1120): TXNDC17 RAPGEFL1 TM9SF3 EPS8L3 EPHA1 PLAAT3 TMPRSS4 SPIN4 CTSE WFDC2 TC2N RETSAT CYP4F11 PRSS12 EFNA5 MISP SLC35F2 TCF7L2 H2AC6 GATM TMCO1 AP1M2 PKN2 CDH17 RAP2B FARSB RAMP1 TUFT1 INS COX6A1 FZD5 ITGA2 FGF19 DHCR7 RHPN2 BCL2L14 GJB1 SDC1 ANKS6 FGFRL1 PDZK1IP1 F12 ONECUT3 POP4 COBL GID8 C8orf82 NAALADL2 AGRN OSBPL2 ARFGEF3 FANCL UGDH PLCD3 IHH PDIA3 APEH SLC1A1 TMEM238 MYRF LY75 SFTA2 JPT2 CYSTM1 NAPRT SRD5A1 SMS GPRC5C GNE ACSM3 TOR1AIP2 WEE1 MAOA CAMK1G FABP6 ADGRA3 FAM3C TRIM14 PNKD MYEOV ANXA13 USH1C TSEN34 AP1S1 PLA2G1B GRTP1 PON2 TRIP10 EEPD1 SERINC2 GSS ECHDC2 ACOT11 TFF1 PHKA1 SPDEF BRCC3 SLC44A4 TRAM1 HABP2 CDS1 NR2F6 TMEM53 PEX13 FDFT1 NDUFS2 APCS ARMC3 CTRC HDGF NUF2 UNC5CL FA2H MET PHLDA2 TESC SEC14L2 ERO1A ANLN TOX3 NUDT12 ANXA3 DVL1 AVL9 SH3RF2 VTCN1 SERPINA1 ESRP2 CRACR2B JPH1 PFKP PLBD1 NGEF HSD11B2 PEX11A PLA2G10 MYCBP MRPS12 ZBTB7C CSTPP1 PAFAH1B3 RND3 CRP RHOV GPRC5A CAMK2N1 YIPF6 TACSTD2 HMGCS1 PRSS3 RIOK3 BMP4 HS3ST1 CORO2A FAM81A SYT8 CCDC34 PDIA4 CXCL17 GFPT1 ARHGEF38 ERN2 DCTPP1 MTMR11 IL22RA1 CMTR2 PYGB RSPH1 NT5E SAA2 UGT2A3 ADAMTSL5 BIK STAP2 PDZD8 MUC1 CPA2 SLC39A11 MGLL RTKN SDF2 CYB561 NHERF1 BCAS1 TMEM54 ANG RNF223 HOMER2 SSH3 YOD1 NCMAP BBC3 PAK1 GAREM1 CEP70 PRR15 AKR1C1 KRT80 MBOAT2 GMNN RAD51AP1 F11R DNAH5 CLDN4 CDCA7 CPA1 CES2 ERBB2 PPP4C PSMG1 MAP3K21 FGFR4 TOM1L1 DSC2 VDAC1 CAMSAP3 APRT IMPA2 GTF2IRD1 ETNK1 WNT5B SH3YL1 PPP1R1B PCLO AKR1C2 CCDC198 ORC6 SEZ6L2 EFNA3 ECT2 TJP2 EFNA4 PPP1R14B LAMC2 COX6B1 CLDN12 MUC5B C4BPB ITCH TNFRSF21 SEL1L3 PRRG2 GRB7 TK1 RARG PPP1R9A FOXQ1 TMBIM1 TSPO CNOT12 TWF1 MRPL14 ECI1 SDCBP2 LYPD3 KLK10 SCCPDH COA3 RAD50 PRSS1 MRPL58 NFE2L3 GOT2 OCIAD2 SLC4A4 DMKN CEACAM6 RAB17 SLC35B2 B4GALT5 HIGD1A KRT6B LRP10 ABHD17C PMEPA1 DHRS2 NAPG MMP7 PCK1 GDA C6orf132 EHF TMED3 PTGES2 PLD1 ALDH1A1 KIF12 TSN ZNF768 TM9SF4 GDF15 PPP1R37 GPX2 DEGS2 GPT2 KLF5 PBLD CCL28 EBP MAOB ARSD FHIP1B ETHE1 DMBT1 FAAH2 HDAC1 CCDC152 LMO4 SLC50A1 TRIM2 NELFA C6orf141 SMIM15 PPP1R36 PARD3 TOB1 HNF4A IQGAP3 RECQL4 SMYD3 GCNT3 PGC PLA2G4A TMEM37 DYNC2I2 CRYZ CFAP91 NIT2 TSPAN1 TMEM45B NR1I2 SERPINB1 IFT172 MUC12 TNS4 POU2AF3 QNG1 NMU ANKMY2 TMEM208 ERRFI1 CLDN1 ZMYND8 B3GALT5 SH2D3A PIP4K2C ERBB3 ELMO3 DLG1 MRGBP CHMP4C DYNC2H1 TGFA AGR3 NEBL TNFRSF11A FRK IRS1 EHBP1 SHARPIN CTTN KIF21A CAPN5 LLGL2 SGPP2 PON3 CKB NUSAP1 AAMP TMEM187 TMEM97 LAMB3 ADAM9 C1D SIRT7 ELF3 CAV2 CLCF1 FLRT3 SPINT2 ARSL MSMO1 TMEM92 PCBD2 MUC6 IL20RA VNN1 MMP1 GMCL1 GALNT12 NSDHL LGALS3BP SLC37A4 ASPH IDH1 IYD LGALS4 MAPK13 GP2 BCO2 CDC25A PLEKHG6 SHTN1 TYRO3 SERPINB5 MS4A8 PTK6 SEPHS2 CHRM3 SSU72 AGPAT2 STEAP2 CAPS TJP3 TMPRSS3 SOWAHC KRT18 CAPN2 TRIM47 NSUN2 HINT2 ARFIP1 TRIM15 POF1B SDC4 NIFK PLLP TRPV4 LCN2 MANBAL LAD1 ABCD3 PPP4R1 IL18 JPT1 TM4SF4 ATP1B1 SERPINA4 PRR15L PLEKHB1 ACSL5 TOP2A ASPHD1 AKR1B10 AP1S3 TNFRSF12A FSTL3 CEACAM1 SUDS3 RAP1GAP PSMG3 PNLIPRP1 CEP55 EPHA2 CACFD1 DPP3 CSTB PTPRH SACK1F BARX2 PI3 TPRG1L COL17A1 CXCL6 AKR7A3 CTDSPL F5 SULT1C2 LRP11 INPP4B CETN2 PCSK9 AOC1 PDXK CTSV RNF128 TIMCC TRAK1 TMEM161B NIPSNAP1 ITGA3 SERPINB3 CKS1B CLDN18 ESPN PERP ANXA4 RTCA DTX4 ASL BCO1 KIF2C GNPAT RDH10 CDC42BPA BACE2 BHLHE41 GALE CLDN7 PPL NIBAN2 SNRPD1 SFN EPS8L2 TMEM125 TOR4A DNAL4 SAMD12 GJB3 FAT1 ZNF185 HR S100A16 KRT15 CXCL3 AHNAK2 LMTK3 GEMIN8 INAVA LAMTOR5 ERI3 FGD6 TTC22 ALS2CL RPA3 HPN PLEKHH1 CFTR LY6E MSLN ARL6IP1 SLC45A3 GIPR SIM2 BCL2L15 GRHL2 ANXA10 SLC6A8 REEP3 CDC42EP2 TINAG IL17RE HSD17B2 NPAS2 HNF4G LRP5 GOLM1 RUSC1 DDC SMIM24 RPS6KA4 ERLN ADAP1 ARHGAP32 PNLIP RNF141 SEMA3C GALNT7 LRRC42 CTRB1 CDK8 GIPC1 SOX9 SLC25A24 HACD2 MRPL12 PRELID2 SPTBN2 RIPK4 ERICH5 SPR TRNP1 B3GNT3 CD47 JUP MTCH2 CALHM3 KMT5C CEP170B KRT19 SLC5A1 SLC13A5 ROGDI SLC17A9 PKM FGFR3 S100A11 C19orf33 CHMP4B BLZF1 SCTR TSPAN8 ESRP1 SHH BAIAP2L2 ALDOB TRIM54 PLEKHA5 GJB5 BRI3BP EFL1 ANKRD22 CTRB2 ANXA2 NEK11 TTK PARD6B PSENEN UGT2B15 SLC7A11 NHSL3 LIPH WDR54 KRTCAP3 TST CPB1 AMBP CCDC9B TMC5 SRPK1 TNFRSF11B MGST1 CDC20 H2BC21 RASSF6 CNKSR1 CITED4 ARHGEF28 DCBLD2 DCDC2 SLC22A3 SIX4 TSG101 PDXDC1 MST1R HHLA2 SAMD13 EIF2AK1 DNTTIP1 GSTK1 IRX5 FAIM SPATS2L CARMIL1 LACTB2 CXXC5 HMGA1 CRABP2 AGR2 TM4SF5 DNAH14 SRI RBCK1 PPP1R16A NAPEPLD C12orf75 CFAP126 MRPL13 ITGB4 PSMB2 TSGA10 MARCKSL1 CD2AP SPATA33 RASSF7 SFRP5 NAXE SPINT1 TMEM63A GALNT3 SMIM22 ACADS EPB41L1 FGFR2 KCTD1 TRPM4 SRC PRSS21 CXADR BSPRY LGALS3 PRKCI PRXL2B NECTIN1 CDH1 CMBL CREG2 TRIT1 EGFR MYL12B SLC9A8 YIPF2 PIK3C2G MNS1 FAM3B LBHD1 EPCAM SLC29A2 SACK1H ATP9A GSTA1 PHGDH CLDN3 KCNN4 ST14 CRYBG2 MGAT4B HTATIP2 SERPINA5 DLG3 QSOX1 CFAP221 PLEK2 ZBTB45 IVD HOXA13 KPNA7 NSD2 KDF1 ARHGAP27 AQP5 PGAP6 UGT8 CDK7 C1GALT1 PRRC1 PRSS22 ALDOA C3orf52 PPP6R1 KDELR1 HOXB7 ADGRF4 EPHA10 ANKRD1 SLC6A20 PDE11A FERMT1 PTPRK PROM2 PLPP2 POP7 PLXNB1 MATCAP2 RHBDF1 SLC26A9 LGR6 BOLA1 NEK2 CDH3 S100P VSIG2 DHRS3 SLC4A1AP STX19 CXCL1 DNAH7 PATJ H2BC5 COL27A1 LRRC61 SDR42E1 ZG16B TRMT6 CYP4F3 LSR CKMT1B RNF39 TMEM141 TCEA3 ELOVL1 HDHD3 PCYT2 RNF43 ANKRD18A CLIC3 MUC5AC EPN3 TPPP3 HOOK1 SLC67A1 PLEKHS1 IGF2BP3 SLC25A10 CDX2 CREB3L1 NET1 FHL2 DENND2C MGAT3 MROH6 CCNE1 PALM3 SLC25A13 SIPA1L3 H2BC12 ATP2C2 S100A2 IGSF3 MKI67 PLCH1 HMGCS2 RTN3 REG3A TPX2 RSPH3 PJA1 SH3RF1 KRT7 CRISP3 BAIAP2L1 ANXA9 SGMS2 ORC4 CENPF USP43 SMAGP AMIGO2 VAMP8 S100A6 SLC9A2 HAS3 RAB22A PTPRU DNPH1 PRDX1 CEPT1 MRPL27 CMPK1 NEB PFKFB2 MYO1A SQOR MELTF ITPRID2 LRP8 CKMT1A UGT2B7 QDPR MAL2 WNT10A KCNK1 C1orf210 IGF2BP2 CDK2AP2 NOL3 KRAS REEP4 SPTSSB GINS2 MAD2L1 DSG2 MAP7 S100A14 BCL2L12 SNRPA ENTPD2 DNAI7 INF2 CMAS DDR1 ARL14 SLC16A5 PLS1 B4GALNT3 SESTD1 ITGB6 MARVELD2 RAB25 LPGAT1 AKAP19 TMEM151A TMEM134 MAB21L4 MZT2A PGAP4 CDC50B TSTD1 SGK2 ABCC3 A1CF TMEM267 RAB3IP MMP10 ATP5MC3 SQLE NDUFS1 BMAL2 PRC1 FAAH ABHD11 LAMA3 NECTIN3 PIGR KANSL1L TMEM163 ANKS4B ABTB2 LYZ NMNAT2 AZGP1 NSUN5 CA12 CCNB1 ARHGEF5 ALG3 DSP ANO1 FUT6 RTN4R SLC17A4 UHMK1 PDX1 BTC SLC38A5 METTL15 TM7SF2 HOOK2 TFAP4 TRIM29 SYT13 HDAC11 GFUS TTLL12 MLPH CDCP1 UBE2C FUT2 TXN TRIM7 RRAS SCNN1A DEFB1 CYP2J2 CFB CCND1 MIA CLCN4 GABRE EXPH5 LRAT SLC25A23 CBR1 CHDH VSIG1 PNPLA4 TBL2 PTPN3 SLC39A4 MRPS35 PACSIN3 GPRIN2 CRACDL OLFM4 CEL DGCR2 CELA3A SHROOM3 SLC12A2 NEDD4L ID1 SH2D4A CAPN8 TMUB1 SH3GLB2 ZWINT NDUFB3 PLXNB2 VAV2 NMB ETV4 TMC4 SPAG16 CYP2S1 WWC1 NQO1 IGSF9 SOCS6 GSTP1 CCHCR1 CST6 B4GALT4 LIG3 PTPRF RAB27B PYGO2 ZC2HC1C MARVELD3 OSBPL3 BCL2L1 OVOL2 SEMA4B FOXD2 SLC52A2 MYO5B CASZ1 SLC40A1 TAX1BP1 PRRG4 ADORA2B KLK1 KLK11 C2orf72 TMEM38A KCNK5 LYPD6B HEBP2 ASPM ABHD2 HGD CDK18 CIB1 ERG28 TMEM177 YAP1 TMEM63B ALDH3B1 AKR1C3 GOT1 FH LGR4 SLC20A1 KRT8 SIAE TMEM9 GALNT5 HKDC1 DHCR24 HERC6 PKP2 CBLC GCLC PKP3 SYT17 CLTB ENPP5 CDC6 SYNGR2 VIL1 SPINK1 FIBCD1 TRPV6 PTTG1 CDCA8 LDLR SNORC IRF6 GMDS KDM4A PTPRR PRR11 BOLA3 TFAP2A ARHGAP12 ST6GALNAC1 POP1 HSPBP1 MRPL3 RUVBL1 ATP5PD AGFG2 FMO5 PGRMC1 FXYD3 VSIG10 ATP5MF BLVRB C1GALT1C1 DGAT1 RECQL5 SAMD10 AKAP1 MSH3 ZNF827 CLDN2 IQCE C4BPA MMAB MRPL55 DNAJC22 S100A4 CD46 PLEKHA6 CAPN1 TMEM87B TPD52 FAM3D C1orf116 MACROD1 MRPS17 PRELID3B FBXO2 KIF20A PPDPF ADRM1 FOXA3 HK2 FOXA2 MNX1 S100A10 LGALS2 FRAS1 EML2 KIF14 SLC2A1 MROH1 DGUOK SCOC PAWR CLCN3 NOS1AP YDJC REG1A FSIP2 PPY EXOSC4 SLC4A3 MDK APOL1 ARHGEF16
Column: 41467_2021_23237_MOESM3_ESM.xlsx-Sheet1-Supplementary_Data_1_Upregulated_and_downregulated_genes_in_EpCAM-sorted_PDAC_malignant_cells
Caption: PDAC, an initial histopathological survey of frozen archival tissues in our repository (n = **1**)  Supplementary Data 1

Genes (1123): CACFD1 SFTA2 ANXA9 ARFGEF3 CLTB RNF223 CXCL6 FMO5 SEMA4B SACK1F EBP PLEKHS1 ECHDC2 ANKRD1 MZT2A RAMP1 PSMG1 CAMSAP3 ARFIP1 CYB561 PCSK9 CAPN5 CPA2 ADAM9 MAGIX PLAAT3 FIBCD1 VSIG1 SGMS2 TMEM125 MYO5B MNX1 C6orf141 DYNC2H1 FAAH EEPD1 GSTP1 SPINT1 ETV4 NOS1AP DNAL4 SQOR PLA2G1B MUC5B AKR1C3 TPD52 APOL1 EGFR SCTR HSPBP1 SLC44A4 ETNK1 S100A16 REEP4 SPDEF GJB5 SAMD12 TYRO3 NIT2 RUSC1 C1orf210 KLK11 ERLN CAPN8 KRTCAP3 DDR1 HSD17B2 CEP70 KLF5 RPA3 GALNT5 HTATIP2 RNF39 H2BC5 TSG101 RAP2B SRD5A1 ERRFI1 FDFT1 GJB3 TSGA10 F12 AHNAK2 CAMK1G GOT1 PTPRF SNRPA CMAS SLC5A1 FZD5 FXYD3 LRAT CCDC9B APCS EPS8L2 ATP9A TMEM97 ABHD2 AP1M2 PCLO NGEF CFAP126 GIPC1 GPRC5C TGFA CDCA7 OCIAD2 STAP2 TWF1 IVD SAMD13 AMBP CEPT1 H2AC6 WWC1 TMEM238 PAWR CDK8 TRNP1 POP7 FOXA3 UHMK1 DENND2C PDIA3 MUC6 NAALADL2 FAM81A CDH3 DNAJC22 UGT2B7 TIMCC ELMO3 AOC1 CRACDL PDIA4 CBR1 PKP3 SLC6A20 ITPRID2 RRAS TNS4 SHH WEE1 VAV2 PNLIP SLC1A1 CXXC5 LRP8 SOWAHC TRPM4 ONECUT3 PLEK2 NUDT12 JUP FABP6 CCDC34 GALE FH SLC9A8 KCNK1 CA12 CETN2 SHARPIN HDAC1 CLDN3 GOLM1 CXCL3 KDM4A IGSF3 SGPP2 ADAP1 NECTIN1 TMEM163 FOXA2 DHCR24 SERPINB3 ANKRD22 CLDN4 PCYT2 TRIM29 CREB3L1 B3GNT3 SIPA1L3 ERBB3 ATP5MC3 WDR54 KRT18 F5 BHLHE41 KANSL1L GTF2IRD1 ETHE1 PALM3 EIF2AK1 GMDS B4GALT4 DNTTIP1 GNPAT MS4A8 IRS1 ELF3 JPH1 TSPAN1 ANXA3 SCNN1A PLCD3 SPINT2 MYL12B NDUFS2 FUT6 RNF128 DGUOK SPTBN2 TMPRSS4 SEPHS2 TJP2 CYSTM1 CRISP3 CFAP221 CEACAM6 IL18 AGFG2 MATCAP2 TM9SF3 C12orf75 CAPN2 FSIP2 NSD2 LAMTOR5 VSIG2 ITGB4 LY75 DCTPP1 CDK18 TTLL12 TRMT6 FBXO2 DTX4 PLEKHH1 SLC12A2 CDC42BPA PDXDC1 MRPS35 AP1S1 TOB1 GPT2 NET1 PARD6B CAPS B4GALNT3 CRYZ SLC25A23 SLC6A14 CASZ1 LIPH SLC29A2 MMAB IDH1 YAP1 EHF TM9SF4 TOX3 CYP4F11 ORC4 DSG2 APEH REG1A SLC52A2 PKN2 S100A4 BCAS1 SH3RF1 PARD3 SEL1L3 PFKFB2 KDF1 PLEKHG6 BSPRY CELA3A ANXA13 TAX1BP1 RTCA MET AGRN GMNN ABHD11 SLC20A1 C4BPA INPP4B NDUFB3 KIF2C PHKA1 PERP PON2 TXNDC17 TNFRSF11B RHPN2 RAB27B CYP2J2 BTC CRACR2B BCO2 FGFR3 BCL2L14 VSIG10 SNRPD1 SERPINA4 INAVA HACD2 SERPINB1 PRSS22 LGALS2 MKI67 YIPF6 RIPK4 FGF19 PRELID3B NMNAT2 KIF12 MST1R TUFT1 MUC1 NR1I2 FUT2 FRK PRDX1 ENTPD2 TCF7L2 REG3A TSN S100A14 CLCN3 PPL SRI KRT8 CAV2 MAP7 NSUN5 PRKCI FGD6 SEZ6L2 TRIT1 HIGD1A MUC5AC HOXB7 C1D SERINC2 C1GALT1 TESC PRRG2 ERO1A FLRT3 TNFRSF21 PRELID2 SACK1H ALG3 SRPK1 NR2F6 MRPL27 CXCL17 TMEM38A MRGBP NEK11 PHGDH HMGCS2 ROGDI FAIM CMTR2 SAA2 TTK ALDH1A1 S100A11 MARVELD3 SMAGP LRRC61 SLC25A13 NECTIN3 MAL2 NMB RTN3 ASPHD1 PCK1 ESRP2 RSPH3 ANXA4 LGALS3 NAPRT MYRF ANKS6 NELFA CTSE SPR HNF4A PSMG3 FA2H IGF2BP2 HMGA1 PRXL2B CDC50B NAPEPLD BACE2 RSPH1 SHROOM3 WNT5B CTRB2 KCNN4 MRPS17 SLC4A4 KPNA7 CLCF1 ECT2 SLC9A2 TRAK1 ANO1 ACOT11 PRC1 CKB PTPRR FAM3B NHERF1 CDK2AP2 TMEM177 VNN1 PROM2 TRIM15 KRT80 SPINK1 PDZK1IP1 PMEPA1 POP1 DNPH1 RASSF7 TPPP3 CCDC152 CLDN12 ATP5MF GOT2 ANKMY2 BCL2L1 SDF2 ACACA PRSS21 AGPAT2 POP4 SIX4 B3GALT5 RARG CKMT1B RAB22A GDF15 FGFR4 KRT15 RAB3IP ST6GALNAC1 GRB7 BIK CDC25A TJP3 PRSS1 AKR1B10 BBC3 MACROD1 IQCE CCNB1 MARVELD2 CEL PI3 NAPG CMPK1 ARHGEF38 PLS1 PRRG4 GCNT3 CLDN1 LY6E CFAP91 BAIAP2L2 PPP1R16A DHCR7 TXN LGR4 PTGES2 ITCH CENPF ABTB2 MISP TMEM63A MSMO1 NMU SH3GLB2 PDX1 ZBTB45 C6orf132 PRRC1 FAM3C SPTSSB ABCD3 ZBTB7C TOM1L1 BMAL2 TC2N HDAC11 PLXNB2 DSP ARSL ZC2HC1C TMEM208 SMIM22 DNAH14 ATP1B1 CDK7 SEC14L2 ATP5PD SERPINA1 NEK2 DLG3 CIB1 CXADR PPP1R14B SGK2 TSPO FOXD2 LIG3 PPP6R1 INS PPP4R1 RECQL4 DCBLD2 LLGL2 CCDC198 CYP2S1 SPAG16 CKMT1A CRYBG2 STX19 LYPD3 RAD51AP1 ANXA2 RASSF6 RUVBL1 PSMB2 UGT8 CALHM3 DNAI7 SMIM15 OSBPL3 MUC12 PTPRK WFDC2 DEGS2 NOL3 INF2 PDZD8 FOXQ1 DNAH7 EFNA4 ERICH5 ASL BLVRB TK1 AAMP ZNF827 BLZF1 MNS1 SEMA3C EPHA1 JPT1 SLC4A3 TMEM45B DVL1 MRPL55 ALDH3B1 TMEM267 SOX9 KRAS PTPRU MELTF GDA LMO4 BOLA1 TMEM134 MLPH MGST1 CDC42EP2 LRP11 HABP2 SYT13 FSTL3 MIA GJB1 GPRC5A GNE ORC6 GSS DLG1 TRIM2 CLDN7 EML2 WNT10A CHDH NSDHL ABCC3 RND3 CHMP4B TINAG SH2D3A EPN3 SDC4 CST6 RDH10 S100A6 RHOV RAD50 KDELR1 KRT19 TOR1AIP2 TRPV4 MYO1A LACTB2 SLC17A9 MMP7 ENPP5 PHLDA2 ASPH PEX13 ESPN TMC5 HR ARHGAP27 AKAP19 CTRC PNKD BCL2L15 ZNF185 SPATS2L NQO1 IGF2BP3 SRC CNKSR1 SIM2 CYP4F3 SDR42E1 CEP55 ZMYND8 CDCP1 DPP3 MTCH2 POF1B NCMAP PLCH1 CXCL1 DGCR2 TNFRSF12A TRPV6 PGAP6 CRABP2 LAMB3 AZGP1 LPGAT1 NUSAP1 AQP5 CORO2A CAPN1 MAP3K21 CRP SERPINB5 SLC6A8 ADGRA3 ANKS4B CLCN4 MRPS21 HOMER2 RAB17 CBLC HEBP2 MAD2L1 ITGA3 LGALS3BP CD2AP TSPAN8 SDCBP2 TBCE SLC39A11 HAS3 S100A2 SCCPDH SPATA33 NEDD4L SLC39A4 OLFM4 PTK6 UGT2B15 CMBL RAPGEFL1 MRPS12 YOD1 SPIN4 MRPL58 SULT1C2 TRIM14 PRSS12 FRAS1 TMEM187 PRR15 CHRM3 LYZ FAAH2 MMP10 SFRP5 VIL1 CTDSPL LRP10 PAK1 HOOK1 SLC25A10 PYGB H2BC21 CD47 ACSL5 SYNGR2 PSENEN EPS8L3 PYGO2 DYNC2I2 AMIGO2 ANKRD18A CSTB ADGRF4 MARCKSL1 CKS1B FAM3D AGR3 SIRT7 RNF43 S100A10 MROH1 DMKN CD46 SH3RF2 TMEM92 SLC35B2 ADORA2B PLA2G4A ACADS MGAT3 SLC37A4 ABHD17C CREG2 ADRM1 OVOL2 PIP4K2C LRRC42 C2orf72 IQGAP3 GSTA1 SLC17A4 NAXE RNF141 SHTN1 KLK10 ERN2 CCND1 NUF2 MAOA SDC1 HDHD3 DCDC2 EHBP1 QNG1 AGR2 C4BPB IRF6 GINS2 GPX2 SLC13A5 MYEOV ECI1 SLC16A5 MMP1 PLEKHA5 TST TMC4 ARHGEF16 MROH6 PLXNB1 NIFK PON3 PPP1R37 MDK TACSTD2 TMEM9 NEBL ITGA2 MAPK13 LAMC2 TM4SF4 TMEM141 CDC20 SYT17 ALDOB APRT RPS6KA4 AVL9 EPPK1 CCNE1 SLC26A9 CDS1 AKR1C2 CPB1 S100P FARSB GFUS COX6B1 NHSL3 FHL2 PIK3C2G GABRE TFF1 BMP4 REEP3 MTMR11 SIAE CFTR TOP2A PGRMC1 BCL2L12 CDX2 TOR4A RTKN IL20RA PTPRH SLC50A1 PDXK EPHA10 UGT2A3 TPRG1L ALS2CL AKAP1 GRHL2 ARHGAP32 EFNA3 SLC67A1 GP2 GCLC GALNT3 TMEM87B ARHGAP12 LRP5 PAFAH1B3 MRPL3 C1GALT1C1 EPB41L1 ZNF768 LSR RIOK3 TMEM63B GAREM1 HSD11B2 CTTN CCHCR1 GEMIN8 IYD MANBAL MRPL14 RETSAT NSUN2 SLC22A3 KIF21A SNORC DMBT1 KCNK5 TPX2 POU2AF3 COL27A1 MSLN HMGCS1 TMEM37 AKR1C1 HNF4G SMS HPN CFB PDE11A MGLL A1CF NIPSNAP1 QSOX1 EXOSC4 PPDPF CPA1 PPY RAB25 IHH DNAH5 LAD1 FERMT1 KRT7 FANCL GSTK1 SH3YL1 CITED4 LYPD6B UGDH ESRP1 ALDOA ANXA10 H2BC12 PPP1R1B KIF14 PKP2 PNLIPRP1 SUDS3 FGFR2 ANLN PTPN3 SLC35F2 RHBDF1 DHRS3 MAOB HK2 DDC F11R PRR11 PLD1 GATM PLLP C1orf116 C8orf82 GRTP1 GALNT7 CARMIL1 TMEM54 RAP1GAP HINT2 CLDN18 KLK1 CSTPP1 HDGF ARL6IP1 SSU72 DSC2 PPP4C LCN2 TBL2 HKDC1 TFAP4 IRX5 FGFRL1 PPP1R9A NIBAN2 METTL15 LDLR QDPR BOLA3 TMEM53 TMCO1 ACSM3 ARMC3 SLC38A5 PGC COBL TSTD1 TRIM7 ARHGEF5 VTCN1 BRI3BP NPAS2 USP43 SOCS6 RTN4R SMIM24 USH1C PRR15L C19orf33 YDJC KRT6B CLIC3 MAB21L4 MYCBP PGAP4 ELOVL1 BCO1 SLC7A11 CAMK2N1 SLC45A3 EPCAM OSBPL2 SYT8 HGD HOOK2 SFN LGALS4 CCL28 GPRIN2 HERC6 PBLD PEX11A IFT172 PATJ TFAP2A TM4SF5 ERI3 SLC2A1 TSEN34 C3orf52 SLC25A24 TMBIM1 BARX2 SH2D4A PLA2G10 PCBD2 SERPINA5 IGSF9 SQLE MRPL12 PLEKHA6 ZWINT CLDN2 MSH3 DGAT1 ARSD DEFB1 RECQL5 LAMA3 EPHA2 KCTD1 CEP170B FAT1 SLC40A1 TNFRSF11A FHIP1B PKM ERG28 TMPRSS3 SLC4A1AP MGAT4B HNF1B VDAC1 DHRS2 ITGB6 IL22RA1 PLPP2 TM7SF2 CNOT12 GIPR GALNT12 KMT5C PACSIN3 SSH3 CTSV BAIAP2L1 TMEM161B IMPA2 CDH17 LMTK3 PIGR LGR6 PPP1R36 UNC5CL ANG GMCL1 SCOC TRIM54 CDH1 SMYD3 ST14 ATP2C2 HHLA2 NT5E PRSS3 RBCK1 CTRB1 TRIM47 HS3ST1 CDC6 CEACAM1 ADAMTSL5 STEAP2 AKR7A3 TMED3 PLBD1 ASPM NDUFS1 PNPLA4 TMUB1 EXPH5 PJA1 KIF20A ARL14 PFKP ARHGEF28 YIPF2 ERBB2 MRPL13 SAMD10 PTTG1 CES2 BRCC3 GFPT1 IL17RE ZG16B TRAM1 MBOAT2 PLEKHB1 TCEA3 VAMP8 NFE2L3 CHMP4C CDCA8 TTC22 TMEM151A UBE2C SESTD1 TRIP10 EFNA5 COL17A1 COX6A1 COA3 AP1S3 HOXA13 NEB GID8 B4GALT5
Column: 41467_2021_23237_MOESM3_ESM.xlsx-Sheet1-Unnamed_4
Caption: PDAC, an initial histopathological survey of frozen archival tissues in our repository (n = **1**)  Supplementary Data 1

Genes (1133): F2RL3 SPOCK1 SELL DCN COMP STX11 DHH MYH9 ADAMTSL1 ATP1A2 PDE2A WFDC1 RARA ST8SIA4 THBS2 ATP2B1 PIK3R3 NAP1L5 GIMAP1 RHOJ CD3G MS4A4A CHRDL1 GPR183 NAP1L2 CLEC7A COX4I2 CD79A LILRB4 CAVIN1 TAGAP ANKRD28 SYNE1 WIPF1 KLHL14 MYLK3 COL3A1 CDIP1 APOL4 ANGPT2 TGFBR3 PLA2G7 SGSM2 SLC16A10 NEXN TBX2 PNMA8B PPM1K SNAI1 SWAP70 RALGAPA1 LAMB1 DIPK2B FAM167B NLRP1 ITIH3 ADCY1 PRKCB IL4I1 SESN3 P4HA3 NTRK3 FPR3 PER1 ITPR1 RGS1 ADAMTSL2 COL24A1 PARVB NAALADL1 COL19A1 CDC42EP3 DENND1C ARMH4 NFATC1 PLPP3 CYYR1 MSRB3 CD248 POLR1E HSPB7 SNTG2 TFEC FMNL3 TNFAIP3 RGS2 SRL ERMN LUM PKN3 CD34 ALOX15B TCHH AFF3 ARID5B NPR3 FNBP1 F2RL2 JCHAIN GZMB C1orf162 PXK PRRT2 ALPK2 CDKN1B COL6A3 FCGR2A TBKBP1 CCDC85B JMY ENPP2 WDFY4 TMEM273 MRC2 C1QC GAPT PCOLCE ROBO1 SLC16A14 HMCN1 EHD3 PPFIA2 CDH11 MAN1C1 NFKBID PLAC9 CPE TSPAN7 TGFB3 PRDM1 YPEL4 MYH10 CD96 RNF150 HECA RAMP2 DOCK2 COL14A1 HTRA3 TGFB1 KIF26A ELN COPZ2 CPXM1 LAYN AOC3 APLNR ADAMTSL3 GNGT2 CCDC97 SPRY1 TBC1D4 NRGN HAPLN1 PALD1 TAGLN PTH1R CLEC11A NPR1 APLF HMOX1 FAM124A TACC1 MN1 SH2D3C THEMIS2 COL18A1 ZNF366 FCER1G PHLDB3 RORA EFHD1 CD69 SFMBT2 SLIT3 TMIGD3 SYT15 MYO5A THY1 WDR86 CAMK4 ELL2 AEBP1 GPSM3 PDZRN3 PLA2G2A OXNAD1 ZNF467 SLC4A7 GIPC3 PIAS2 FABP4 INPP5D DOCK8 JCAD NIBAN3 LPL C1R LAMA2 CD3E ITPKB TSPAN33 ICOS EBF3 SLC2A3 RUNX1T1 CHSY1 ID1 C1QTNF3 BANK1 ADAMTS4 MEF2C TRAF1 COL6A2 VIM CD22 MFSD11 PARVG CCL13 RASGRF2 NKX2-3 INPP5B UTRN HEG1 PDGFRA CD48 MGAT4A LIMS2 BTG1 PTPRM SOX17 INKA2 PREX2 MCTP1 BTN3A3 IL1R1 ANGPT1 F13A1 CD200 ZNF385D MOXD1 COL8A2 PCDH18 LOXHD1 PDE10A PCDH10 MTERF4 TMX3 IGSF21 PCDH17 LEF1 STMN2 NREP TSHZ1 DNAJB4 RFX3 TMEM150C CPED1 SLC6A16 MAP6 FYB1 IL24 RARRES2 HOXD3 IL7R C1orf54 GREM1 LYVE1 SMOC2 INTS9 NOTCH4 TENM3 CCDC102B GRAP2 ADAMTS1 ENG PCDH19 GNG11 TPM2 LDB2 BASP1 KBTBD8 SOCS3 TAL1 AKNA APOLD1 CALHM2 PPP1R14A KCTD12 BBIP1 GIMAP5 ETS1 ADH1B MAP1A TMEM100 MMRN1 ITGB2 RASGRP3 PTPRC CEP68 DES MFNG IKZF1 PLVAP EVA1B RPGR PLCL1 MADCAM1 LGALS1 MMRN2 GLIPR1 ZNF101 CALD1 BTK AIF1 CD86 TMEM255B KDR OGN CDH5 ANKRD13A COL12A1 CELF2 ACTA2 CD247 PYGO1 LMO2 DKK2 IGFL2 HLA-DOA NOX4 EMILIN2 HERC1 MATN3 MEOX2 NOTCH1 PIK3R1 CRISPLD2 HAS1 OLFML3 DLL1 STARD8 C11orf96 PABPC4L PODXL DYSF LAIR1 TCP11L2 C1QTNF1 CHST1 DLC1 RASAL3 POU2AF1 EPB41L3 PXDN RGCC TSHZ2 HECW2 SFRP1 PCBP3 CD37 SOCS2 GPR34 ARHGAP15 SUSD5 TUBA1A HLA-DRB5 TIE1 ABCG2 PLCG1 S1PR3 PADI2 CD163 JAM2 EPB41L2 REV3L ADCY4 ARHGAP9 ARHGAP20 FNDC1 COL1A1 FIBIN WAS SERPINB9 MAP3K3 FKBP5 MS4A6A SELE FRZB RBP7 TMEM131L HIC1 ARID5A CLDN15 CCDC184 DMTF1 FAM13C AQP1 SGIP1 EVC KAT2B P2RY10 MFAP4 SMIM10 HLA-DPB1 MPIG6B PDGFRB RASSF4 RNF144A PABPC5 ZBTB16 SOX7 TECR ELMO1 F8 STK10 CNKSR3 SULF1 BATF3 ZNF831 CCN4 MAP7D3 LRRC17 NFASC PKIG DHX33 CPXM2 CNTN1 UBASH3A PDCD4 WNT2 TSC22D3 CCM2L VEGFC RYR3 CLDN5 NKG7 ARHGEF15 ARHGAP22 DCHS1 ADAMTS5 CD36 IGFBP5 APBB1IP CTSK NLRP3 MAPK11 SYNPO2 HMBOX1 MYOZ3 KLRD1 MEOX1 TCF15 PMP22 SP140 TREM2 ID3 SELP GNAO1 HCLS1 HLA-DQA1 RERGL BNC2 SAMSN1 LGI4 RUSC2 IFFO1 MYOCD MAGEH1 MEIS3 LILRA4 RNF152 ESM1 ELFN1 EMILIN1 HBA2 KCNE4 KLRG1 CCDC69 EMCN DLG4 CYGB CTHRC1 C1QTNF6 ACVRL1 ATP8A1 IGLON5 MRGPRF EDNRA RASSF2 KIAA1755 RBMS3 PDE3A FOXO1 TMEM119 PCDH12 MCOLN2 MAN1A1 NUAK1 DPT ARHGEF6 ECSCR BHLHE22 ADAP2 KIF5C SEMA6A COL15A1 STARD9 PSIP1 KLHL5 ICAM1 GABRB2 RPS6KA2 SYTL3 NTNG2 FILIP1L TACR1 STARD13 LY9 KL FBLN2 HS3ST2 RCSD1 TNS2 NTM AKT3 PDE4B OLFML2B PTPN7 SERPINF1 PPM1F FZD4 GNB4 COX7A1 TMEM170B SCN3A KLF9 MMP16 CLEC5A HLA-DPA1 STOM LRCH2 ZNF423 SATB1 GNG7 DENND5A GIMAP4 BLK MS4A1 MMP19 CYTH3 DPF3 APOC1 DOCK4 CCDC80 C7 HAS2 PELP1 C16orf89 GJC1 MSX1 ANTXR1 HBB BCL2 ADGRF5 SGCD NIBAN1 ABCB1 PRKG1 PCNX1 EVL FBLN1 NIN SLCO2A1 FLNC ANXA6 FHL1 GPR65 SLC8A1 RHOH INHBA LY86 EFEMP2 GREM2 ARSB TRAT1 TPSAB1 CFL2 IL21R CD93 HGF ADAM12 CHN1 ABCC4 PLXDC2 ABI3 GPX7 GPR4 MPP1 LAPTM5 COLEC12 ARHGAP25 IRF4 SEMA3D PDZRN4 SERPINE1 DRC11 CCL8 PLEKHM2 WSCD1 GIMAP7 COL5A1 GIMAP8 CH25H PTGER4 FXYD6 CYTIP SYDE1 IGF1 VWF CD320 ADA2 DPYSL3 CNRIP1 MAPRE2 CNPY4 CD2 IPCEF1 CPNE5 SASH1 IL10RA TSPAN9 PPP1R16B CARMIL2 SPARC LDB3 RCAN2 DOCK10 CD79B CSF3 ALPL HEY2 SLA PLXDC1 TIGIT RBP5 MYRIP SVEP1 ZEB1 PALMD FAM107A HTRA1 PEG3 CD83 ITK FMNL1 IL33 TMTC1 TIAM1 POSTN VSTM4 PIP4K2A COL1A2 TCL1A CNN1 STC2 TSPAN11 CSGALNACT2 KCNA3 UBE2E2 NOVA2 SMARCA2 CST7 COLEC11 WNT2B PTPRCAP ISM1 CEP85L RIN3 NEFH HDAC5 GCNA C1S TBX3 CAVIN2 DEF6 ARHGAP31 HDC CREM CRISPLD1 ADAM23 ACAP1 TESPA1 P2RX5 ACKR1 GPRASP1 CD52 P2RY6 GFRA1 MYH11 FLT4 RASGRP2 CD7 CLSTN2 DKK3 EPYC TRPM6 MAP3K12 TAFA5 SDC2 ARHGDIB IRX2 DENND2A NXN CDC14A EVI2B RSBN1 CD6 ADPRH ADD2 MS4A7 DCLK1 KCNJ8 APCDD1 CILP TSPAN18 PTGER3 LMOD1 MMP9 ANGPTL2 NID1 PRRX1 AMOTL1 SFRP4 AFAP1L1 TCF4 THSD7A SLC11A1 MYLK CXCL10 ANKRD44 GLI3 VASH1 KCNN3 MMP11 MGP FBXL7 IGFBP7 EPG5 NR4A3 EPAS1 GAS7 APOE EOLA2 PDE1C GAS1 PGM5 MCAM CILP2 TTC28 RTL5 ZFP82 STAB1 FLT3LG TNFRSF4 PLN NLGN2 RASIP1 PLXND1 SDS SCARF2 SMTN FYN EBF1 GASK1B LIFR LYL1 SLC23A2 RGS16 GPR171 PLXNC1 IL33R FSTL1 OMD ITGA11 MAP1B ST6GALNAC6 ENPEP GYPC COL10A1 DACT3 ATOH8 SHROOM4 FCHSD2 CPAMD8 FCRLA NAF1 SH3RF3 STAT5A PDLIM3 TNFRSF13B NBPF1 PDPN FGL2 GFOD1 IL6ST ICA1L PRDM2 RFTN1 ECM2 NLGN4X MSL3 SCARF1 ABCA9 GARRE1 NEFM S1PR1 LY96 WASF3 COL5A3 RYR2 BGN SLC1A3 GATA2 STAT5B CCDC8 ZNF521 RILPL2 TBC1D10C GIMAP6 GLT8D2 VSIG4 FAM110B LZTS1 ADAMTS2 MCF2L DDR2 STK4 SMAD9 CCN5 FOSL2 PTPRG SEPTIN6 GAB3 ARHGAP10 GPR68 CCL19 HCST TNS1 FGF7 LGI2 KLRB1 ASPN ITGA5 GPRIN3 ADAMTS9 EOMES PTP4A3 COL5A2 FLT1 CD27 LRRC8C THEMIS CCDC3 ANO2 RNASEK CD8A QKI PATL2 FAM110D OLFML2A FOXF1 FLI1 SNRK GXYLT2 USP36 FBN1 THBD FERMT2 GJA1 MMP2 TENT2 CLIC4 LST1 NRN1 STC1 JAM3 CNOT6L FILIP1 CYSLTR1 SUGCT IRAG1 NPTX1 CD274 MEDAG DOK6 SCIMP SCARA5 CDK15 TEK ARL15 IBSP CNN3 TULP4 CASQ2 PYHIN1 MFAP5 NAP1L1 CD4 KCNMB1 IRAG2 CCL17 TIPE3 SMAP2 KLHL6 MARCHF1 MAP3K7CL CCND2 RAPGEF4 SCUBE2 TRIM22 OLR1 MYCT1 PRELP FAM241A COL4A1 AOAH BCL6B ATP8B4 ANK2 SPOCK2 MSN TLL1 PRMT9 GIMAP2 C1QTNF2 CLMP FAT4 CTLA4 BACH2 ZEB2 LETM2 CCL11 SFRP2 RAB3C F2R TUBB6 CERKL TIMP3 ADGRL4 CORO1A SLC9A9 PI15 APOD HBA1 SSH1 CLIC2 LRRC15 ZFHX4 KIRREL1 ESAM TMEM204 FN1 SLC22A17 TIPE1 LMCD1 FBLN5 CHST12 THBS4 DIO2 TSPYL2 HLA-DMB NEGR1 GPNMB CDH13 SPART RFLNB SOX18 NDN INMT SIRPB2 USHBP1 HAVCR2 ORAI2 MXRA7 GNG2 CARD8 TM6SF1 MCC WNT5A SAMHD1 ITPR2 NDST1 PLCB1 HLX GGT5 ERG CLEC14A CD300E ABCC9 CALCRL CLASP2 TNXB ID4 RUNX3 CXCR4 NRXN2 CTSG FCMR NFIL3 ASAP1 FGFR1 OLFML1 KANK2 HEYL ZNF331 RCN3 MPDZ XIRP1 IFITM1 TNIP3 STAP1 LRRC32 KAT6B ZDBF2 NES PTPRB ACTG2 TAF3 CNTLN GALNT15 CDK17 GJA4 PRCP CRTAC1 ACAN PRKD3 CLEC9A ENTPD1 TNFRSF1B RAP2A CYTL1 RSPO3 SLIT2 PLEKHO1 PI16 TBXA2R TXLNB RAMP3 ATP8B2 SGCA A2M CADM3 SEMA3F S1PR4 NXPH3 TGFBR2 SOX11 PRF1 PLEKHG1 CLNK ANKH SHE DISC1 RAB31 ADARB1 CCL21 PALM IL2RA ZNF43 CLEC1A SPON2 SCN7A LSP1 LOXL2 PZP KAT6A TNRC6C TNFSF4 COL4A2 HSPB2 BEST1 RNF125 DENND4A SEPTIN4 COL11A1 NFATC2 LAT2 SEMA3G STK17B LHFPL6 ISLR ADAMTS12 FCN3 BOC HYAL2 PRKCH ITGA8 IL6 CPA3 JAK3 ITGA9 STX8 CXCL12 IGFBP4 CCR8 SRGN GZMH SPN PREX1 EXOG FRMD4A SPARCL1 HAND2 LCP1 HLA-DRA KCNA5 DOCK11 MAP3K8 CYP1B1 TAMALIN METTL16 HEY1 ACKR3 PPOX GMFG PEAK1 PLCXD3 NEK10 MME LDHB HOXD8 CCN2
Column: 41467_2021_23237_MOESM3_ESM.xlsx-Sheet1-Unnamed_6
Caption: PDAC, an initial histopathological survey of frozen archival tissues in our repository (n = **1**)  Supplementary Data 1

Paper: PMC8144607 (part 1 of 3)
